Source: Rummagene, which extracts columns of genes from supplementary tables. Genes are given as human symbols even where the study used another organism, and not in the table's order.

Genes (268): DHX57, GLCE, MGST3, TSN, VSTM4, MYADM, FXN, SAP18, SPOP, E2F3, SNX9, KALRN, RGS5, SIPA1L1, CALM1, BORCS8-MEF2B, NLN, CLPB, ENTPD2, MRPL44, ENPP1, HLA-DQB1, YTHDC2, TXNL4B, ACTA2, PDCD6IP, UACA, P4HA1, APOL6, CTTNBP2NL, KCTD10, RAB15, PRKAR2A, HNRNPL, ST3GAL5, TACC1, YDJC, CHI3L1, ADD1, TMEM86B, CCN2, CCNL2, LRRC61, PLPP1, BAG3, BCO2, RASL11A, ASPA, ADCK2, ATAD3B, GEM, HGF, C1QTNF2, NAV3, KLF9, SOCS2, MYO9A, RNF115, PGAM5, MT1F, TCAF1, CZIB, PUM2, FMO2, H1-0, CNRIP1, FGFR1, AFAP1L1, TRAK1, NEURL1B, SQSTM1, STX12, C1orf174, LAMA4, GNLY, APPL1, ULK2, SS18L1, OGDHL, ZFYVE16, PLN, KLF11, DENND6A, AOC3, SERBP1, USP28, CRTC3, MAN1C1, KLF6, MTMR6, ATG7, CTNNA1, CDCA5, RAPH1, TMED5, RHOJ, NUS1, COL21A1, SSUH2, NKAPD1, METTL21A, ASPN, NRP2, ZNF581, APOLD1, ADGRA2, SHISA5, ZFAND6, SH3BGRL, DOCK6, FAXDC2, TXNL4A, HLA-DQB2, DENR, SKP1, DDT, ACAD8, LRRFIP2, NES, CALM3, VIPR1, FUNDC2, PEAK1, RPL24, SAP30L, LOXL1, USP47, USP53, EDEM1, PXDN, EPHX3, PCDH12, ARHGEF18, HBEGF, SCUBE2, VCL, PRICKLE2, RASL12, RGMB, CERK, MTCH2, SCAPER, B4GALT1, POMZP3, ANO10, BRI3BP, PARD3B, HSP90B1, SAFB2, EDNRA, URB2, SEC31A, MCFD2, BRK1, RRP1B, TAF9B, SYNCRIP, ANKRD39, PPP1R8, AK1, TBC1D12, EFCAB14, FECH, SKIC2, CTNNB1, TMEM200A, SMIM3, HLA-DQA2, BORCS5, ENTPD1, YWHAG, CIAO1, AFAP1, EDNRB, ZNF25, NPM3, RBM28, CACUL1, DNAJB1, TBCC, ZNF485, SLC25A22, BCL7B, AREL1, TEK, JCAD, RAC1, CPED1, EEF1AKMT1, ZCCHC24, THRSP, SGIP1, MARCO, TCEAL7, IL6ST, MAGT1, ARFGAP3, LIMA1, KLF4, LYRM7, LRRFIP1, FGD5, ZBED5, NQO1, TBC1D23, SYNC, UBE2I, UBFD1, C1orf198, NFYA, JAM3, FBXO11, TMEM88, UBE2D2, SASH1, KANK2, SYNPO2, PPP2R5A, COL16A1, TJP3, TSHZ3, FMNL1, HK3, TIMM8A, ATAD3A, CLPTM1L, MYH9, PRKCZ, TMEM161A, ITGBL1, QRICH1, WDR1, ROBO4, KIRREL1, DNAJA1, MRPS16, HRK, OLFML3, MXD4, H2AX, ATF3, FCER1A, NDUFAF7, TPM2, EMP2, VPS29, TRUB1, TTPAL, BCL6B, MSI2, RRP1, GZF1, LRRC28, CNOT10, ELN, LAMA2, BCL2A1, IL18, ZBTB46, FGR, ANGPTL1, RRP7A, PALM2AKAP2, PDIA4, CRACDL, TBC1D1, TMEM47, ZDHHC3
Column: 13550_2017_355_MOESM8_ESM.xlsx-Hoja1-Gene_symbol
Caption: to evaluate the relative contribution of each probe to the model. In Additional file **8**  List of PLS-3 probes with VIP values equal or greater than 1 along with their regression coefficients. (XLSX 34 kb)

Genes (680): DUSP1, RRP1, TMEM47, SKIC3, TEP1, DNAJA1, PEAK1, RNF113A, LDLRAD4, LMOD1, NAV3, GMCL1, EIF1B, ADCK2, WDR1, RBM28, ST6GALNAC6, ROBO4, PGAM5, DENND6A, SGIP1, ANKRD39, AFAP1L1, RRP1B, CZIB, PPAT, MSRB3, GXYLT1, VCY, HMGB3, RORA, COL16A1, PNPLA4, QRICH1, PUM2, PDLIM5, SP2, EDNRB, COL15A1, SECTM1, GNLY, SHISA5, SPTLC1, NOSTRIN, CTU2, HACD3, ZNF433, ZNF485, KLF4, ZBTB46, APOLD1, MT1G, CERK, SH3D19, SCGB1A1, ASPN, RHOC, SUV39H1, ATAD3A, EEF1E1, GEMIN6, TIMCC, NDUFAF7, TAF9B, KLF9, BRI3BP, LANCL2, HEPH, SAP30L, APOE, ENTPD1, ZFAND6, MTHFS, TSN, TFPI2, GMNN, PPP1R8, USP24, RPL24, ULK2, AUP1, ZFYVE16, NES, GTSE1, NCKAP1, ASH2L, FOXP1, GEM, RHOJ, OLFML2A, OGDHL, RRP7A, NADK, PDIA4, LOXL1, TUSC1, SLC5A3, EMC4, LZTFL1, GPR107, APOL6, ECM1, TPM2, ZFP36, ACTB, GK5, AURKAIP1, BORCS8-MEF2B, SELENOW, STARD8, ATF3, RMDN1, STX12, PLAC9, DENR, PPP1R2, EDEM1, BRK1, PARM1, NOL9, MYO1E, USP53, TMEM200A, SFTPD, FBXO11, ENTPD2, TMEM208, NAPSA, CLNS1A, DPT, APOL2, TBC1D9B, NPM3, TRMU, LAMA4, DUT, ADAM33, SEC22C, NQO1, TCEAL7, LRRFIP1, LAMA2, FECH, NEURL1B, TCAF1, GPI, SAP18, MALSU1, H3-4, CTH, YDJC, HAUS3, LIMA1, MTCH2, MEX3D, B4GALT1, TRUB1, CDC6, SH3BGRL, E2F3, CIAO1, RGS5, CTNNB1, UBR1, GASK1B, AGER, FBXL17, ZNF276, NIBAN1, PPAN, DHX57, ICAM5, CD34, SIN3A, CRTC3, TIMM13, CHMP2B, IL18, CC2D2A, CSRNP1, C2orf68, TRIP4, THSD1, PDCD6IP, MAGT1, JAM3, SYNJ2, SLC25A25, SMIM3, CENPK, CHAC2, WDR97, PARVA, SLC7A5, NUS1, ELOA, EHD4, MCFD2, GZF1, TAPBP, IL6ST, CSRP1, FCN3, KANK2, SFTPC, CPED1, VPS29, PARD3B, TCIM, PBRM1, ERCC6, PPP1R14A, SOCS2, AIMP1, TBCC, COQ7, FRZB, MGST3, HMBS, TMEM38A, ETF1, H1-0, SCGB3A2, SCAPER, YTHDC2, MAP1A, ZDHHC3, RAB15, USP47, FREM1, CALM1, WNT10A, POMZP3, CLIP4, CLPB, FMNL1, CD36, ADD1, TIGD6, SNX10, NDUFAF8, DOCK6, CRACDL, BAG3, KIAA1191, EMCN, DMPK, NLN, SS18L1, BCO2, BOLA3, PAICS, PFKP, TBC1D12, GOLIM4, GATC, TXNL4A, ANTXR2, CYP2D6, RABL3, MTMR6, PRKCZ, ITGA1, ACAD8, EPHX3, BCL6B, NFYA, COL21A1, CHI3L1, PYCR3, SDHAF3, OGN, MFSD12, UBE2I, NR4A1, TP53INP2, CTTNBP2NL, BCL2A1, DCUN1D5, SQSTM1, CLPTM1L, JCAD, TMED5, THRSP, SKIC2, PPP1R12B, CHRDL1, TRAK1, DNAJA4, NOC2L, TMOD3, HSP90B1, WFDC1, SIN3B, UACA, ACTBL2, LRRC8D, SPOP, PRSS23, CALCOCO2, SBDS, DCTN4, NONO, ATAD3B, ZBTB47, PINK1, LSM14B, ARFGAP3, DNAJB1, AFAP1, BNIP1, AASDHPPT, SZRD1, SLC24A1, C1orf174, PPA2, INPP5A, FCER1A, GBP5, NRP2, PFDN6, NUDT19, PDSS2, ARHGEF18, KIAA1217, SEMA3C, ACTR3B, TEK, PALLD, THEM5, DDT, ECM2, TCEAL1, H2AX, RPL14, HLA-DQA1, SEPHS1, FHL3, ARB2A, HLA-DQA2, DIAPH2, SNX9, C6orf120, SLCO1B3, AKAP8, CAMKK1, PTPRB, HK3, FOSB, RPS3A, EDNRA, CPA3, DHFR2, PHETA2, FXN, DKK2, ENPP1, HYOU1, RASL12, ABI3BP, TMEM109, DDAH1, AOC3, FBXL7, RNF115, SASH1, ADAM10, NDRG2, DEPP1, DLG1, CIDEC, MAPK3, PLN, NKAPD1, IQSEC1, FGFR1, PLPP1, MYADM, COX20, TMEM168, SYTL2, RBPMS, PHF21A, EBNA1BP2, OSBPL5, HPGDS, MYL6, ERG, ZNF449, CALR, VGLL4, TRIM52, KPNA4, EMP2, CSNK1A1, RPL21, UBTD2, MRPL44, WDR4, BCL7B, TIMM8A, RPL9, HNRNPL, ADRB2, SEC61A1, PPP1R3C, RGMB, ARMCX3, AK2, SLMAP, ZBED5, FUOM, DPH3, LARS1, SPAG4, CHRM3, FAM241A, SNX11, TMEM160, TMEM88, HLA-DQB2, SRP19, CNOT10, TXNL4B, IL17RD, ZNF365, CTNNA1, DAB2IP, SORBS1, DSTN, COMMD10, KIRREL1, SNRK, PCDH12, ITGBL1, TMEM86B, RBSN, ZNF581, PGCKA1, G3BP2, LRRFIP2, BMPR2, PEA15, USP28, TBC1D1, SURF4, PALM2AKAP2, RASL11A, TMEM161A, PRICKLE2, PXDN, NGEF, C1orf21, DYRK2, SKP1, CCN2, AK1, ZNF25, CALM3, CNRIP1, CSPG4, VCL, ENAH, STK39, TENT2, EXOSC4, P2RX4, PRKAR2A, MED7, FDX1, KLHL3, DYNLT1, ADH5, MYO1G, SLC38A10, FMO2, RABGAP1, POTEF, HMGA2, TAGLN, TJP3, TAF10, HRK, RNF135, SSUH2, ANGPTL1, ZCCHC24, GINS4, RUFY1, MAN1C1, TBC1D23, NCBP2, BORCS5, NOLC1, ASPA, RAD54L, YWHAG, NEK11, METTL21A, MCMBP, NID1, LYG1, PHLDB1, ALDH9A1, BMS1, IL11RA, SESTD1, ATG7, SDF2, SNU13, C1QTNF2, MYH9, VSTM4, SLC43A2, HLA-DQB1, DNAH11, C2CD2, HJURP, PES1, FAXDC2, SH2B2, EXOC4, LRRCC1, GNB1, GTF3C4, TYW3, SYNC, ADGRA2, F2R, RPE, AREL1, FGFBP2, VIPR1, KCTD10, UBFD1, APPL1, HBEGF, KALRN, UBE2D2, SERBP1, MCM10, SLC25A22, CRBN, NSMCE1, PDLIM7, PFDN1, SPTY2D1, CEBPB, RHOF, MYL9, SFTPB, ITPKB, CNOT6, OSBPL10, RAPH1, TRAF7, DDOST, STT3A, TSHZ3, SIPA1L1, C1orf198, GOPC, GLIPR2, SEC31A, FILIP1, CDKL3, ZNHIT2, TBX18, HTR2B, KLF6, B3GLCT, BTG2, ITGB5, CALD1, MAP4, HS6ST1, DERL1, SUPT5H, SYNPO2, GLCE, ACTA2, B3GNT7, SCN4B, CDR2, APOD, ANO10, PPIAL4A, P4HA1, ARHGAP6, HGF, FGD5, PAMR1, TRAPPC12, RHOA, RPL12, FCHO2, RELT, CACUL1, POLR1G, POPDC2, CCNL2, SCUBE2, PUS1, NCLN, CYFIP1, LYRM7, B3GALT6, SUGP1, EFTUD2, FYCO1, RAC1, URB2, LRP8, KCNMB1, MT1F, PCYOX1L, ST3GAL5, SNPH, EEF1AKMT1, OLFML3, GTPBP3, FANCA, OAZ3, CHEK1, TMC7, MRPS16, FUNDC2, ATG5, REEP3, RPN1, PRKRIP1, CCDC134, DHODH, REEP1, TBCD, GCSH, FGR, CDCA5, BMERB1, SYNCRIP, EFCAB14, RAB43, NFATC2IP, GOLGA1, MBNL2, NEXN, RAB11A, LRRC28, PDZRN3, LARP4, PPP2R5A, JMJD4, MOB4, TPM1, SAP30BP, GCOM1, TTPAL, LRRC61, TACC1, GALNS, KLF11, ATF5, POLD1, CD93, MARCO, WARS1, DENND4B, CNPY2, KLHL17, FIP1L1, ELN, KIZ, CTDSPL, MYO9A, TGFB1I1, SLC35F2, MSI2, MXD4, SAFB2, LPP
Column: 13550_2017_355_MOESM2_ESM.docx-0-Gene_symbol
Caption: of the 909 probes along with their regression coefficients is shown in Additional file **2**  Complete list of the 909 probes selected for the generation of the multivariable model along with their correspondent regression coefficient. (DOCX 110 kb)

Paper: PMC5773462
